Paper: PMC9822106 (part 151 of 178)
Source: Rummagene, which extracts columns of genes from supplementary tables. Genes are given as human symbols even where the study used another organism, and not in the table's order.

Column: pcbi.1010761.s009.xlsx-Fib_GEMs-V1929
Genes (18): CLSTN3, RPS29, GLMN, NEIL2, ACER3, PTPRJ, SPIN2B, NRIP1, POLR3A, RIGI, CENATAC, LRRC69, TRMT10C, NCOA1, PGBD2, ARID4A, GPCPD1, DGKH

Column: pcbi.1010761.s009.xlsx-Fib_GEMs-V1930
Genes (18): PHF7, LY75, DCAKD, C5orf63, RGS2, ZCCHC7, FOXJ3, ACP6, HAL, ID4, PARP15, TRRAP, PHF21A, ZNF561, CPT1A, ZFR, ZC3H6, LYRM9

Column: pcbi.1010761.s009.xlsx-Fib_GEMs-V1931
Genes (19): TRIM21, ZNF316, SPATA13, URI1, SPNS3, DNAJC10, ADIRF, MYD88, NUP50, ARSG, ZNF227, LZTR1, SEC16A, MBD2, EIF3C, WARS1, ZNF354B, VMAC, AQP1

Column: pcbi.1010761.s009.xlsx-Fib_GEMs-V1932
Genes (17): GGT5, ARMCX5, PTHLH, SPINT2, AARSD1, TBC1D25, MNDA, ELL2, STARD3, PDE7A, QTMAN, MLYCD, XRRA1, RGS5, PYROXD1, MOAP1, NEK4

Column: pcbi.1010761.s009.xlsx-Fib_GEMs-V1933
Genes (17): BLTP1, IRAK1, NEO1, TAOK2, TMEM63A, NR2C2, MSL1, DPY19L3, NCKAP5L, ZNF507, DEGS2, GADD45G, ZMYND8, MPHOSPH9, RHOBTB3, RYBP, LAMB1

Column: pcbi.1010761.s009.xlsx-Fib_GEMs-V1934
Genes (16): KIF1B, RASA1, UBN2, IGFBP5, IKZF5, GCA, COL1A2, AKAP11, CCDC9, SLPI, ABCD1, ZNF302, IKBKB, TPP2, AKAP10, SETD5

Column: pcbi.1010761.s009.xlsx-Fib_GEMs-V1935
Genes (14): NSMAF, H1-2, STXBP2, SELENOM, CDK5RAP1, GK5, RENBP, MNT, PPOX, BRD10, METTL8, PSPC1, STARD9, RBP1

Column: pcbi.1010761.s009.xlsx-Fib_GEMs-V1936
Genes (18): SELENOP, SLAIN1, GABPA, MORC3, SLC26A2, DPYD, USP7, CCNY, PELI2, ZNF429, PHTF1, KRI1, MAP3K12, ABHD10, BRCC3, SRF, USP10, C1QA

Column: pcbi.1010761.s009.xlsx-Fib_GEMs-V1937
Genes (16): ANGPT2, RFX2, ATOSA, LRRC37B, TFPI, NSF, AEBP2, ZKSCAN8, METTL15, CLASP2, PCIF1, NHSL2, ARHGAP27, TNIK, NOTCH2, ELMO2

Column: pcbi.1010761.s009.xlsx-Fib_GEMs-V1938
Genes (18): EBLN2, FAM76A, CEP57, PERP, RTN1, TRABD2A, MTMR1, FBXW7, DGKE, UBR1, ESM1, AP5B1, B4GALT5, SLC25A36, GPD2, WDR59, VPS37B, PDZD8

Column: pcbi.1010761.s009.xlsx-Fib_GEMs-V1939
Genes (18): DAGLB, PPWD1, PIBF1, SMG7, CPEB4, SOS1, ECD, TUT1, ZNF880, BTN2A1, SWAP70, GALNT10, ZCCHC3, NFYA, RCSD1, EPC2, NAP1L5, POLR3A

Column: pcbi.1010761.s009.xlsx-Fib_GEMs-V1940
Genes (17): AMN1, PHLPP2, NUAK2, NNT, DMTF1, COL1A2, RPRD1B, SDR42E2, TRIM13, FGD4, IQSEC1, ALKBH6, PRKRIP1, LDLR, MANBA, PLCL2, CEPT1

Column: pcbi.1010761.s009.xlsx-Fib_GEMs-V1941
Genes (15): FEM1C, YTHDC2, UBXN11, HIF1AN, STAT2, OSGIN2, TMEM164, SLC31A2, TMEM88, FAM193B, KIZ, C2orf76, KLHL12, RIPK3, RRM2B

Column: pcbi.1010761.s009.xlsx-Fib_GEMs-V1942
Genes (19): TSGA10, KANSL1, ZBTB24, SPATA6, STX17, GGA2, RNF141, DICER1, RBM26, FBLN5, DAGLB, ARID1A, RBM12B, ENGASE, HBEGF, PARP6, FOS, ASCC3, TRAK2

Column: pcbi.1010761.s009.xlsx-Fib_GEMs-V1943
Genes (18): KIAA0319L, TGFBR3, SPRR2G, MED16, PDGFA, ZBTB34, ASXL2, IGHMBP2, ZNF699, H2AC6, ICE2, PNPLA6, PHKG1, PARP12, PDE7B, SNX27, TMEM107, PTPRN2

Column: pcbi.1010761.s009.xlsx-Fib_GEMs-V1944
Genes (17): ACYP2, CEP295, VPS13B, MOSPD2, ACADSB, CCNT1, FRMD4B, JHY, VTI1A, GAB1, ZNF514, ZNF487, WDR6, ADAM19, TRMT10B, MIGA1, FOXN2

Column: pcbi.1010761.s009.xlsx-Fib_GEMs-V1945
Genes (19): AOAH, TFEB, ZCCHC3, STMN3, ZZEF1, UBE4A, LY6D, ZNF266, SF3B3, RUNX1, INTS4, KRT81, LIMK1, TMEM135, ZEB2, SMC1A, PDE4A, ATG14, QRSL1

Column: pcbi.1010761.s009.xlsx-Fib_GEMs-V1946
Genes (19): MRI1, C6orf132, C2orf69, ARHGEF7, IPO8, TAB3, IGFLR1, MRNIP, HLX, CDADC1, USP32, KDM3A, TOP3A, LEPR, CIDEB, CES1, KMT2C, CLEC11A, ZDHHC6

Column: pcbi.1010761.s009.xlsx-Fib_GEMs-V1947
Genes (17): FHIP1B, CUTC, GPR137B, CCDC9, LTA4H, CNOT11, ANKS3, ZNF865, INSR, ZNF92, TIPARP, GLYR1, RNF111, DYNC1LI2, SLC17A5, TNKS, MGA

Column: pcbi.1010761.s009.xlsx-Fib_GEMs-V1948
Genes (17): CTSD, STRBP, RAB4B, VCAN, KCNG1, DERL3, ERCC6L2, LIMK1, MRI1, TMEM209, ZNF276, FXYD3, RIC8B, VEZF1, ABL2, PITX1, NAAA

Column: pcbi.1010761.s009.xlsx-Fib_GEMs-V1949
Genes (15): FAM193A, STIM2, MICU2, PPP1R35, MLKL, TRIOBP, KRT15, ZNF821, IP6K1, AP5M1, STRN4, TLE1, GDAP2, RRAD, NBR1

Column: pcbi.1010761.s009.xlsx-Fib_GEMs-V1950
Genes (18): LPIN2, PANK4, CPD, GOLGA8A, CUL4B, STAU2, GNA13, PARP15, KLHL2, ABCC10, ZNF124, CEP78, SGMS2, ANKHD1, USP28, ARMC5, TRIQK, B3GNT2

Column: pcbi.1010761.s009.xlsx-Fib_GEMs-V1951
Genes (18): RBBP5, KLHL3, RC3H2, SLC25A24, DGKA, POLG2, TRIM21, MIDEAS, DDHD2, BRF1, UBOX5, ADGRL4, ZNF317, GPATCH1, CLN3, PTBP2, OGG1, ZNF12

Column: pcbi.1010761.s009.xlsx-Fib_GEMs-V1952
Genes (19): RPRD2, TRIM4, GON4L, PIEZO2, GATAD2B, LRIG1, UBE4A, BTG2, FPR2, UVRAG, RDH5, AHNAK2, USP4, CDK6, KIAA0930, ZBTB48, FSAF1, MYO6, EPB41

Column: pcbi.1010761.s009.xlsx-Fib_GEMs-V1953
Genes (18): GPHRB, AQP1, LCORL, ZFYVE16, EHMT2, ZNF570, AP3S2, AGFG2, GPS2, MSRB1, PLEKHA1, SPTBN1, HLX, TSLIG2, SLC16A7, KIAA0232, SLC6A6, TNRC6C

Column: pcbi.1010761.s009.xlsx-Fib_GEMs-V1954
Genes (19): RNF111, ZNF638, MAP3K11, SIK3, ZCCHC24, FBN1, TRUB1, LY6G5C, TMEM80, SWSAP1, ALDH5A1, RGS16, EPG5, NABP1, SEMA6B, SFI1, METTL4, LHPP, ZNF44

Column: pcbi.1010761.s009.xlsx-Fib_GEMs-V1955
Genes (18): GDF11, SOBP, TOP3A, ATXN2L, GALNT2, SENP5, MCOLN1, EXOC4, PITX1, ULK2, SLC35A3, NIPBL, MAP2K7, RBM47, SMYD4, ATXN2, LTN1, YTHDC2

Column: pcbi.1010761.s009.xlsx-Fib_GEMs-V1956
Genes (18): STX17, KSR1, USP11, PRCP, CNOT4, KRT14, SYNPO, ZDHHC21, RNF122, ACSS1, RRM2B, VCPIP1, NLRC5, MTHFSD, FCF1, SZT2, SPRR2E, SNX18

Column: pcbi.1010761.s009.xlsx-Fib_GEMs-V1957
Genes (16): TGFBR1, RNF216, ZNF557, BCL9L, ZNF148, INTS15, E2F3, FBXO32, TUT1, HERC1, TBC1D9, ZNF770, FAM193B, ABHD3, SETD1A, AGFG1

Column: pcbi.1010761.s009.xlsx-Fib_GEMs-V1958
Genes (17): DHX8, CPD, SULT1A1, SH3BP2, ARK2N, EFNA1, CC2D1A, ABR, TDRD3, RAF1, MNT, GCLM, MAP4K4, AMMECR1, BCL3, STK26, FBXO42

Column: pcbi.1010761.s009.xlsx-Fib_GEMs-V1959
Genes (18): XPO7, SLC27A3, HDIP1, PRF1, PTCH1, ATOSA, AHNAK2, ZNF236, SYCE1L, MCM5, RPS3, ZNF605, AP1M1, KANSL2, ISG15, DENND1A, INPP5A, PHKB

Column: pcbi.1010761.s009.xlsx-Fib_GEMs-V1960
Genes (16): PCSK1N, POC1B, RAP2C, IFITM3, NRIP1, EDRF1, TTBK2, ZNF605, ZBTB7B, MSH3, NEK9, ZNF562, BLTP2, MEMO1, SMAGP, GTF2IRD2

Column: pcbi.1010761.s009.xlsx-Fib_GEMs-V1961
Genes (17): PLEKHF2, GAPDH, INTS15, ZNF688, NRL, RFFL, DIAPH2, RFLNB, AGO4, SPSB2, CLSTN3, MED15, ZNF528, GATAD2B, ZSCAN9, GLIPR2, RHOBTB3

Column: pcbi.1010761.s009.xlsx-Fib_GEMs-V1962
Genes (18): SGF29, OPRL1, PPWD1, SLC51A, POLR2M, CEP192, KLHL15, ZNF785, RXRB, ZNF134, KRT7, NUAK2, BBS2, KLHL18, CNBD2, ZNF347, TMEM176B, ADA

Column: pcbi.1010761.s009.xlsx-Fib_GEMs-V1963
Genes (17): WDR26, SETDB2, CBX7, MRI1, NFYA, SOAT1, TRAF1, FHIT, DAGLB, THUMPD1, ZNF566, RAB1B, REXO1, TRIM4, MED13L, CTHRC1, FBXO42

Column: pcbi.1010761.s009.xlsx-Fib_GEMs-V1964
Genes (18): CPPED1, TLK1, ZBED6, ICE2, RNASE1, C1orf21, TNFRSF8, EXTL3, CDH6, TRIM25, CAPN7, SNX13, CENPT, MAGIX, PUM2, YLPM1, PPP1R12B, SH2B2

Column: pcbi.1010761.s009.xlsx-Fib_GEMs-V1965
Genes (19): FBXW4, SPRTN, SCAMP4, WDR59, PIGG, TCTN3, CENPC, CEP162, FAM199X, CKAP4, CPNE2, ATXN2, HAGHL, CNST, CLU, EDEM1, AP5Z1, CCNB2, SESTD1

Column: pcbi.1010761.s009.xlsx-Fib_GEMs-V1966
Genes (18): IFFO1, IL6R, TAF1A, MTMR3, MDC1, EHMT2, KANSL3, YTHDF1, OXNAD1, WHAMM, SP2, VPS13B, FBXW11, CCN5, DRC8, B3GALT4, RAB2B, COL6A1

Column: pcbi.1010761.s009.xlsx-Fib_GEMs-V1967
Genes (16): IER2, PCYT1A, MYSM1, NCOA1, CDK19, NDRG1, KMT2B, NFKBID, AGGF1, ECE1, RFNG, ZNF678, TAF3, ABTB3, PRDM1, VPS54

Column: pcbi.1010761.s009.xlsx-Fib_GEMs-V1968
Genes (14): AKAP10, SPATA2L, PLAT, KBTBD2, NADK, TMSB15B, CDC14A, UIMC1, UBR2, PLEKHN1, SNX18, TTC21B, ACSS2, TACSTD2

Column: pcbi.1010761.s009.xlsx-Fib_GEMs-V1969
Genes (18): ZNF280D, GPR162, YJU2B, FCF1, KLF10, TMEM168, TNS2, MED13, ZNF668, SPHK2, ZNF592, CDK5RAP1, ASXL2, H2BC21, XRN1, PTPN12, RPS6KB1, C21orf91

Column: pcbi.1010761.s009.xlsx-Fib_GEMs-V1970
Genes (18): ZNF26, RNPC3, CRCP, RPS6KA3, ZNF324, GTPBP10, ZNF527, RPRD1B, GNA13, STX3, TOGARAM1, GAN, CEMIP2, C1orf56, TBC1D15, CACNA1A, NBAS, RAB29

Column: pcbi.1010761.s009.xlsx-Fib_GEMs-V1971
Genes (16): S100A7, ARID1B, PAXBP1, CD14, UPF3B, COX18, PHTF1, HUS1B, D2HGDH, ANKRD27, GTF2IRD2, BTN2A1, UBLCP1, GPANK1, ING5, RIT1

Column: pcbi.1010761.s009.xlsx-Fib_GEMs-V1972
Genes (18): HACE1, WDR89, PHF3, FAM8A1, FBXL4, SEC24C, FBN2, GEMIN7, CCNT1, TRIM8, RPP21, PGAP6, ZNF319, RAD17, RBL1, ZFP90, MBD2, CCR1

Column: pcbi.1010761.s009.xlsx-Fib_GEMs-V1973
Genes (18): TIPARP, TMCO6, SH3BP2, RAMP2, PHF12, LRRC75A, CWF19L1, RAB21, PCSK1N, ZNF234, RAPGEF2, SCN3B, HCFC2, NUDT16, TNKS2, USP10, TTLL3, PIAS2

Column: pcbi.1010761.s009.xlsx-Fib_GEMs-V1974
Genes (18): FYRD1, PIM2, RCBTB2, BCL2, STXBP6, PNPLA2, MIIP, DENND4A, BBS9, GSK3B, KHDC4, RFWD3, ZBTB10, STRN3, ZNF671, KRT7, TTC21B, ZNRF2

Column: pcbi.1010761.s009.xlsx-Fib_GEMs-V1975
Genes (18): RHOQ, FASTKD5, MAPK14, HPS4, MIGA1, TMEM181, XKR8, BEX4, ABHD18, ZBTB40, MVD, ZMYM5, DMKN, MANBA, CREBZF, CTCF, CALHM6, GALNT6

Column: pcbi.1010761.s009.xlsx-Fib_GEMs-V1976
Genes (18): CXCL9, ITPR2, SMARCA2, TRAF1, PCNX4, ZNF335, TRPM7, BLOC1S3, ZNF429, PITPNM1, TMEM260, DYNLL2, CEP192, TTC32, SYS1, SELE, MBD3, USPL1

Column: pcbi.1010761.s009.xlsx-Fib_GEMs-V1977
Genes (16): AVL9, MAP4K5, HERC4, BTK, ABCC10, SNIP1, DIS3L2, EFNA1, DIPK2A, AP1G2, ZNF814, MCEMP1, R3HCC1L, ATP9B, AKAP10, ARID2

Column: pcbi.1010761.s009.xlsx-Fib_GEMs-V1978
Genes (18): SPTY2D1, SCAMP4, ZNF507, AGO1, SPG11, COG1, MANBA, THBS4, MEF2C, SEC23IP, ANKH, ZNF689, GALT, GTF2IRD2, FAM110A, SPRTN, TYMP, PRKAR2A

Column: pcbi.1010761.s009.xlsx-Fib_GEMs-V1979
Genes (18): PPP4R3B, PPP1R3B, RGCC, TRAPPC8, STAM, CLASRP, SPHK2, POLG, MMP9, CD9, PRRT3, XRCC4, PRPF3, ZC3H8, USP11, ELF4, CLASP1, VPS39

Column: pcbi.1010761.s009.xlsx-Fib_GEMs-V1980
Genes (17): VPS39, FBXO3, EIF4E3, TUBGCP2, ZSCAN18, TMEM60, RAP1GDS1, LY6K, NBPF15, LEMD3, GSPT2, MAN2A1, MTHFR, LTO1, CHM, HIVEP2, NAIP

Column: pcbi.1010761.s009.xlsx-Fib_GEMs-V1981
Genes (14): GAS6, VAMP4, EGLN1, BMAL1, BRAF, MED14, NPIPA1, HAGHL, SDCBP2, EDEM1, KRT18, DDX19A, SFRP1, ADAMTS4

Column: pcbi.1010761.s009.xlsx-Fib_GEMs-V1982
Genes (19): CDK5RAP1, NCF4, CCDC18, TULP4, ZNF12, RHBDF2, TRIM66, SMCHD1, AUTS2, BRAF, MAPK14, SERINC5, ESYT2, TMEM168, AIF1, SFN, SOCS5, SMAD4, PDPK1

Column: pcbi.1010761.s009.xlsx-Fib_GEMs-V1983
Genes (18): HYCC2, JAK2, LEMD3, PKIB, DIP2B, ZCCHC2, RBMXL1, RBSN, APOL2, HACD4, DENND6B, N4BP2, CEP350, DYNLT2, CCL19, XRN1, RPRD1B, GOLGA8A

Column: pcbi.1010761.s009.xlsx-Fib_GEMs-V1984
Genes (18): BBIP1, DGCR8, NABP1, CCDC144A, SLC46A3, WDR89, MRNIP, CTTN, GBA2, SLC9A9, DOP1B, AK9, PXK, TSC1, HNMT, ALG12, FBXL17, SP1

Column: pcbi.1010761.s009.xlsx-Fib_GEMs-V1985
Genes (19): GBA2, BBS9, R3HCC1L, ANKRD13A, SEC23A, SCRN2, SPRTN, SLC23A2, FRMD8, LTO1, AFTPH, WDR11, CC2D1A, CPSF7, ZNF680, C1GALT1, SLC35A3, ACP5, TET2

Column: pcbi.1010761.s009.xlsx-Fib_GEMs-V1986
Genes (17): SNX10, XYLT2, ATP13A3, NBAS, ZNF212, ICE2, APOOL, YPEL1, PHLDB3, FBXO21, STRN4, AUTS2, MANBA, LRIF1, ADNP2, CAPN10, PM20D2

Column: pcbi.1010761.s009.xlsx-Fib_GEMs-V1987
Genes (16): CGRRF1, ZDHHC20, ZBTB11, ATP6V1E2, CSKMT, PACS1, ACAD8, PTPRN2, PYROXD1, AXIN1, HACE1, ZNF362, UMAD1, ATMIN, MAP2K4, BIRC3

Column: pcbi.1010761.s009.xlsx-Fib_GEMs-V1988
Genes (18): PRKAB2, RNF4, MAP7D3, METTL4, RARA, KMT2D, BICC1, BLVRB, UCN, S100A8, HSPA6, ING5, FAM169A, RGS3, TXNDC11, RPRD2, CD7, SFXN5

Column: pcbi.1010761.s009.xlsx-Fib_GEMs-V1989
Genes (17): TENT4B, TTL, AKAP8, YLPM1, OGG1, PAQR3, CCL2, C2CD3, TMX3, CRY1, CPE, IFIT5, SNX13, ZNF211, POLG2, PPP6R1, FADS3

Column: pcbi.1010761.s009.xlsx-Fib_GEMs-V1990
Genes (19): ZNF254, METTL16, TBC1D19, HAUS2, DTX3L, VHL, CEP126, GTPBP2, MADD, DIPK2A, METTL4, SMAD9, VPS13C, ANKRD52, ACSL4, TCP11L2, SNAPC4, CR1, ARFGEF1

Column: pcbi.1010761.s009.xlsx-Fib_GEMs-V1991
Genes (19): RIC8B, NLRP1, HELZ, METTL8, PBX3, RIGI, LMBRD2, XPC, LCORL, NUDCD3, OSGIN2, ZNF12, RFX7, GABPB2, MMGT1, SPRR2A, CPEB2, ORAI2, DCAF15

Column: pcbi.1010761.s009.xlsx-Fib_GEMs-V1992
Genes (18): CEP135, HEXD, AP5Z1, FSD1, ERAP1, GNLY, ESF1, LIMK1, MBTPS1, CCNA2, LAMC1, TMEM91, GGT5, LYRM7, SBNO2, RNF170, KIZ, KRT8

Column: pcbi.1010761.s009.xlsx-Fib_GEMs-V1993
Genes (18): TTLL3, CDKN2AIP, HGF, NTRK1, GCLC, FHIP2A, KLHL9, CTDSPL2, SBF2, SRD5A3, FRYL, SERTAD2, ELK4, ZDHHC21, CP, USP7, ZNF518A, ACOX1

Column: pcbi.1010761.s009.xlsx-Fib_GEMs-V1994
Genes (18): FKBP4, MLH3, PPP1R3B, SH3BP2, AP1M1, UBE2Q1, IGHMBP2, CDK19, RCBTB1, POLR3E, MTMR4, SPHK2, UBE2W, MMP1, RNF38, ANTXR2, VRK3, FBXL20

Column: pcbi.1010761.s009.xlsx-Fib_GEMs-V1995
Genes (17): MAP4K5, HMBOX1, IFIT1, BDKRB2, SSX2IP, PILRB, GALNT11, RRN3, STRN3, LYRM7, CDK11B, ZNF48, CDK11A, SEC24C, TSLIG3C, EAF1, SF3A1

Column: pcbi.1010761.s009.xlsx-Fib_GEMs-V1996
Genes (17): PAQR7, ZNF16, NF1, ZNF134, CCDC184, CENPM, CRYAB, BCO2, KIF22, DOT1L, HAUS3, KAT8, FAM78A, NADSYN1, CLIC5, HIC2, TSLIG3C

Column: pcbi.1010761.s009.xlsx-Fib_GEMs-V1997
Genes (16): CLCN7, ZNF184, CRCP, SENP6, NUDCD3, RAB5B, KCTD20, SIRAL2, RALGAPA1, CEP135, ARL17A, USP38, TXNDC11, HSPBAP1, CREBZF, INPP4B

Column: pcbi.1010761.s009.xlsx-Fib_GEMs-V1998
Genes (17): TBC1D19, SLC25A53, CEP170, PTGIR, PBXIP1, JAM2, LTA4H, KANSL2, NPRL2, MBD3, SMCO4, ZNF426, GRK3, USF3, BBIP1, ATAD2B, UVRAG

Column: pcbi.1010761.s009.xlsx-Fib_GEMs-V1999
Genes (18): AXL, GABPA, NPL, ZNF317, LCORL, CLOCK, THADA, EAF1, XYLT1, ZNF688, ZNF606, AHI1, SMIM1, MRTFB, POMT1, DLG4, PTBP2, RASA2

Column: pcbi.1010761.s009.xlsx-Fib_GEMs-V2000
Genes (17): TMEM107, RAB3GAP2, SKIC2, CPVL, ITM2A, PYROXD1, PRKCD, USP32, MTRFR, EML3, SP1, PGAP1, FLT1, TTC21B, JMY, PDLIM3, PDZD8

Column: pcbi.1010761.s009.xlsx-Fib_GEMs-V2001
Genes (15): MRI1, UIMC1, VPS54, ZNF395, EFNA1, DMTF1, ESAM, PDE12, MIS18BP1, PPP3R1, DIP2A, PUS7L, ZCCHC8, EEF1G, TENT2

Column: pcbi.1010761.s009.xlsx-Fib_GEMs-V2002
Genes (19): THAP7, VTI1A, CCDC50, JMJD6, CSGALNACT2, MFSD8, MCRIP2, GARRE1, TOGARAM1, ZNF248, NMT2, ARID2, CPPED1, UBR3, GABARAP, FNIP2, EIF5A2, SERAC1, ACBD4

Column: pcbi.1010761.s009.xlsx-Fib_GEMs-V2003
Genes (19): LAMA3, ZNF43, MEMO1, LEAP2, NOL9, CCNT2, DDX60L, TMEM168, NPC1, OSBPL5, CHCHD6, DTNBP1, TMEM131, NUDCD3, CAPN7, IRAK4, ZDHHC20, PTGS1, POGLUT1

Column: pcbi.1010761.s009.xlsx-Fib_GEMs-V2004
Genes (18): CCDC126, ADAMTS4, ZNF766, RBM27, SNX13, ZBTB20, SAXO6, TMEM200A, FHIP2A, KIAA0232, CEP192, KIAA0319L, URGCP, FRMD4A, RBM12B, ADTRP, RAP2C, KLHL18

Column: pcbi.1010761.s009.xlsx-Fib_GEMs-V2005
Genes (18): MIIP, TSHZ1, VCL, MIOS, KRT5, TBC1D10B, DCP1B, DXO, XPO1, R3HDM1, PBXIP1, DIPK2B, CLMN, SYNJ2BP, LRRC69, HMGCR, ATG2A, ZNF14

Column: pcbi.1010761.s009.xlsx-Fib_GEMs-V2006
Genes (15): PRR5, CDH13, RSAD1, C2orf68, RBM34, DIS3L2, BORCS6, SERPINB9, POLRMT, MED13, DYNLT2, FOXO1, P4HA1, MIS18BP1, ZDHHC7

Column: pcbi.1010761.s009.xlsx-Fib_GEMs-V2007
Genes (18): FHIP1B, BGN, TBC1D25, WIPF2, GDF11, NUPR1, OTUD5, BBS9, IL13RA2, SOCS5, NNT, EML2, NUP98, RNF168, UBR5, MEMO1, SOAT1, CTDSPL2

Column: pcbi.1010761.s009.xlsx-Fib_GEMs-V2008
Genes (16): EXOC6, TMEM209, ZNF324, USP32, MS4A7, ZNF829, MSI2, FYCO1, GABARAPL1, LGALS1, TIFA, PRKACA, ARSB, CDKAL1, RARA, POLI

Column: pcbi.1010761.s009.xlsx-Fib_GEMs-V2009
Genes (18): PPM1K, ZFYVE16, SFR1, ZNF398, TDRD3, PEX6, GPR146, FBXO44, ZNF628, BTBD7, SAT1, EHMT2, NPC1, SDR16C5, LYST, F8A3, RUFY2, SESN1

Column: pcbi.1010761.s009.xlsx-Fib_GEMs-V2010
Genes (15): FAM228B, VHL, TCHP, FAM76B, PHLDB3, ABLIM1, TUBGCP4, NEDD1, PPIP5K2, MYC, RGS5, ASTE1, ACKR3, IGIP, SLC35A1

Column: pcbi.1010761.s009.xlsx-Fib_GEMs-V2011
Genes (16): GAN, SLC30A7, ZNF426, TENT4B, PCIF1, GRIPAP1, LCOR, KANSL1L, CLASP2, RXRB, UFL1, SENP1, ZNF770, KAT2B, PURB, MTHFR

Column: pcbi.1010761.s009.xlsx-Fib_GEMs-V2012
Genes (16): GNPAT, DIRAS3, LEAP2, RNF41, JUN, NEK8, S100A6, NUP153, RCBTB2, TAOK2, CDH11, TAF8, HGSNAT, PPP1R3D, TBCD, PHF21A

Column: pcbi.1010761.s009.xlsx-Fib_GEMs-V2013
Genes (18): NCOA4, S100PBP, CPM, ACER3, ZBTB10, SLC2A6, SORD, SPATA6, EIF3C, SYMPK, MKNK2, FBXL4, OTUD7A, GSPT2, CPPED1, TSC2, BORCS6, METTL15

Column: pcbi.1010761.s009.xlsx-Fib_GEMs-V2014
Genes (19): TIPE1, CSNK1G3, ZFAND4, MARF1, KIF20B, ATAD2, FBXO34, KIAA0232, HAUS2, RNPC3, GCC1, RASSF3, NCOA1, GARIN2, ADAM19, RRM2B, HELZ2, MGLL, TBC1D9

Column: pcbi.1010761.s009.xlsx-Fib_GEMs-V2015
Genes (18): ALDOC, FCMR, INHBA, EML4, LRRN3, PIEZO2, HINFP, RSKR, NEO1, UIMC1, ZNF12, TREM1, PPTC7, TATDN2, MED13, ABCB10, CENPB, ZNF222

Column: pcbi.1010761.s009.xlsx-Fib_GEMs-V2016
Genes (17): LTA4H, PRR12, LRRC14, TANGO2, TCN2, B3GAT2, WDR82, ETV1, ACOT7, RAB12, DOCK10, ABCB7, INKA2, LRCH3, ZNF780A, CD55, ERCC6L2

Column: pcbi.1010761.s009.xlsx-Fib_GEMs-V2017
Genes (18): RNF6, H2BC5, BTN3A3, STK11, ZNF266, CARNMT1, TPK1, CD302, TTC32, SYNGR1, KLHDC7B, GJB2, HIP1, RPS6KA4, NOL9, KMT2C, WDR11, UBE4B

Column: pcbi.1010761.s009.xlsx-Fib_GEMs-V2018
Genes (18): NPDC1, SENP1, MFSD11, GBP1, URGCP, RC3H1, SYCE1L, FRAT2, CEP120, NCOA1, CLSTN3, ZSCAN9, RALGAPB, PCOLCE, TFDP2, CIDEB, SLC33A1, SLC25A30

Column: pcbi.1010761.s009.xlsx-Fib_GEMs-V2019
Genes (16): GCLM, ATG14, MFAP2, PCMTD2, USP25, SKIC2, MALL, B3GALT4, PGD, CBFA2T2, DIP2B, NUAK2, ZNF224, DCN, R3HDM1, PIKFYVE

Column: pcbi.1010761.s009.xlsx-Fib_GEMs-V2020
Genes (18): ELL, KIZ, TDRD3, NFX1, DXO, ZCCHC3, NEIL1, PEX1, CEBPA, ZNF331, SELENOO, UBXN7, PDE9A, DIO2, ORMDL3, CWF19L1, ZBTB11, DGKH

Column: pcbi.1010761.s009.xlsx-Fib_GEMs-V2021
Genes (19): PPP1R10, SLFN11, USP9Y, KLHDC4, SOS1, STK38, ZNF12, AKAP12, PPM1F, HTT, RXRB, DCAKD, CCNY, FBXO33, FOXO3, MFHAS1, WDR73, ABCA1, NUP98

Column: pcbi.1010761.s009.xlsx-Fib_GEMs-V2022
Genes (17): TAF1, HSD17B7, BICD1, CDK17, KANSL3, SPIDR, CLEC2D, SH2B1, PITPNM1, CENPF, ELP2, WDR6, CHD8, ASNS, RANGRF, SLC2A13, SKIC2

Column: pcbi.1010761.s009.xlsx-Fib_GEMs-V2023
Genes (19): TRANK1, SKI, SLC7A6OS, EBF1, ZFP90, ZNF160, DIP2A, SAMD4B, TRIM21, RFWD3, MRNIP, PPIL2, CRLF3, MYO5A, QSOX1, EEIG2, SYNGR1, PPP6R3, ZCCHC8

Column: pcbi.1010761.s009.xlsx-Fib_GEMs-V2024
Genes (18): MR1, ACP5, AHR, CCN1, DGLUCY, PLCG1, MAGT1, ZNF134, ZNF263, MED26, CCL2, H4C3, KLHL28, PRCP, MT2A, POFUT4, HENMT1, BCO2

Column: pcbi.1010761.s009.xlsx-Fib_GEMs-V2025
Genes (17): FAM111A, KDM2A, SUZ12, TNFRSF25, TNIP3, RRM2B, MMP14, ABHD13, BLTP1, MYL2, RALGAPA1, PXYLP1, ZNF544, RAPGEF1, PIAS2, BRCC3, SCAMP1

Column: pcbi.1010761.s009.xlsx-Fib_GEMs-V2026
Genes (19): SUPT20H, PPP3R1, CDK17, ACOT7, PTGS1, ID4, PPM1M, NUAK1, SECISBP2L, TUBA1C, TNFRSF18, AGA, EEIG1, CCDC144A, UBXN2A, MTHFSD, SIRT1, CRIM1, IRF2BPL

Column: pcbi.1010761.s009.xlsx-Fib_GEMs-V2027
Genes (17): ZFHX3, HIPK2, PELI2, FKRP, CWF19L2, MICAL2, RCHY1, DCAKD, EIF4E3, FOXO1, C2orf76, COQ10A, SETD1A, MAST4, PRMT9, FIG4, MCPH1

Column: pcbi.1010761.s009.xlsx-Fib_GEMs-V2028
Genes (16): MTMR6, SCRN2, NOL12, NKRF, ARL5B, SGK1, MRPL1, TPP2, AP3M2, CHI3L2, CD59, TCEANC, DYNLL2, TRMT13, FAM219B, SACM1L

Column: pcbi.1010761.s009.xlsx-Fib_GEMs-V2029
Genes (16): PRELP, CST3, FBXO3, THAP1, ANKAR, HTRA3, PPOX, MEX3C, ZSWIM4, MAFK, PPP2R5A, TOP2B, RUFY2, RESF1, SMURF2, HOXB4

Column: pcbi.1010761.s009.xlsx-Fib_GEMs-V2030
Genes (18): DUSP4, FBXO28, ATAD2, POLD4, NPDC1, SP2, TNIK, HACE1, NKD2, ZNF76, LSM14B, GSPT2, ZNF75A, SGMS2, LRRC28, GM2A, SLC31A2, WDR83

Column: pcbi.1010761.s009.xlsx-Fib_GEMs-V2031
Genes (18): LYRM1, ABHD5, PRDX1, GAN, DAPL1, SFXN5, FBXL17, VTI1A, SPOPL, TRRAP, TMEM80, POMT1, SLC24A4, FAM228B, SNN, H2AX, BCL11A, ECM2

Column: pcbi.1010761.s009.xlsx-Fib_GEMs-V2032
Genes (18): SNX18, PYROXD1, RPRD2, CCDC91, APC, ELL2, DHX30, PTBP2, ABCC1, DUSP28, SLC33A1, THUMPD1, LRIG1, ZNRF1, APOM, CCDC9, LDLRAD4, TNKS2

Column: pcbi.1010761.s009.xlsx-Fib_GEMs-V2033
Genes (18): HTT, SYCE1L, MAU2, IRAK2, KCNN4, PHAF1, PPP4R3B, ATG7, BTG2, RCOR3, SETD6, SETD1B, MARK2, NAALADL1, AARSD1, PLAT, RBMXL1, TSPAN5

Column: pcbi.1010761.s009.xlsx-Fib_GEMs-V2034
Genes (17): NADSYN1, SARM1, RAD9A, TRRAP, ZNF524, CCL21, CRKL, CHST2, CAPN15, BORCS5, AKT2, RIMKLB, CCDC9, MYADM, PI4KB, GASK1B, ZNF227

Column: pcbi.1010761.s009.xlsx-Fib_GEMs-V2035
Genes (17): PRKX, HSPA1B, ZNF12, CENATAC, COL6A2, TTLL3, PROB1, VPS54, IDE, ZNF263, SHLD2, FAM53C, ALG6, GADD45A, SLC7A6OS, RRM2B, CCDC30

Column: pcbi.1010761.s009.xlsx-Fib_GEMs-V2036
Genes (17): ATP11A, NIN, ULK1, CNEP1R1, RALGAPB, ZHX3, ACSS2, ZNF839, PPM1A, CPT1A, TBC1D10B, DCAF1, ZDHHC7, ZNF600, OAF, RP9, ATG2A

Column: pcbi.1010761.s009.xlsx-Fib_GEMs-V2037
Genes (19): ORAI2, JDP2, TNS2, PHKA2, FBXO33, ZNF414, DCP1B, SETD2, IPO8, VRK3, TBCD, NFKBID, MVB12B, FPR1, CLASP2, GTF2IRD2, FBXW7, IFRD1, MED23

Column: pcbi.1010761.s009.xlsx-Fib_GEMs-V2038
Genes (18): SHLD1, ZDHHC20, SAMTOR, PRDM8, VTI1A, SMAGP, RPRD1B, SLC20A1, SNX13, CD81, PCIF1, BBC3, TNFAIP3, RNF111, IL1R1, STXBP2, ITFG2, DDHD2

Column: pcbi.1010761.s009.xlsx-Fib_GEMs-V2039
Genes (18): ATAD2, NDE1, NXPE3, TP53I11, KBTBD7, COG3, ZNF74, C18orf32, SGPP1, RBSN, KIF2A, PRPF39, CC2D1A, ATXN1, XIAP, ZNF354B, TSC22D2, SORBS2

Column: pcbi.1010761.s009.xlsx-Fib_GEMs-V2040
Genes (19): ERAP1, SFXN5, DGAT2, CKLF, EEIG2, UBXN2A, RIN3, CBFA2T2, CARNMT1, AGO3, IFI27, ADAMTS9, CES2, PGBD2, EHMT2, ZNF331, RAD1, SLC39A9, SPAST

Column: pcbi.1010761.s009.xlsx-Fib_GEMs-V2041
Genes (19): NRGN, AGO3, FOXJ3, SLCO3A1, ZC3H6, SLC16A7, ADH7, CALML3, KIF13A, ZSCAN5A, SFT2D2, PITPNM1, ICA1L, WWP1, TTC7A, EPS8L1, USP36, RUNX1T1, KAT8

Column: pcbi.1010761.s009.xlsx-Fib_GEMs-V2042
Genes (19): PDE6G, NPC2, TPCN2, ATXN1, EXOC1, RUNX1T1, SYNE2, DUSP1, SLC38A9, RUNX1, NRDE2, HBB, DENND4A, DZIP3, FAM169A, MAP2K6, STRADB, PRF1, POLR3A

Column: pcbi.1010761.s009.xlsx-Fib_GEMs-V2043
Genes (19): DRC8, EZH1, PRPS1, AASDH, CNN3, REL, CXCL8, USP49, KRI1, RGS18, RPUSD2, LAMA3, IL4R, TRMT1, ALKBH6, ENPP2, SRRT, ZNF25, MALL

Column: pcbi.1010761.s009.xlsx-Fib_GEMs-V2044
Genes (17): NSUN6, TRIM59, SDE2, SOWAHD, ADIRF, RBBP5, VPS18, EXOC1, CYB5D2, ELL2, CNOT10, GPAT4, ITGAE, HSPA1B, HNRNPUL2, RBM12, GALC

Column: pcbi.1010761.s009.xlsx-Fib_GEMs-V2045
Genes (17): TNKS, GLE1, ATP7A, KRT81, DSTYK, ITPR2, EID2B, RAMP2, CXCL10, EDEM1, CNEP1R1, ARMC7, PRKCB, SP3, FBLN5, BEX2, TMEM45A

Column: pcbi.1010761.s009.xlsx-Fib_GEMs-V2046
Genes (17): ING5, NNMT, ZNF568, ZBTB44, SOCS5, DLC1, HPS3, KMT2B, WDR54, TYMS, TMEM192, MIOS, DNMT3A, ZNF44, BCL9L, SMAGP, FAIM2

Column: pcbi.1010761.s009.xlsx-Fib_GEMs-V2047
Genes (17): MVD, PIGB, GNPAT, VRK3, WDFY3, PDE3B, CBL, HGSNAT, RGS5, PIK3C2A, CYP2R1, NADSYN1, ZNF256, MED23, CD68, NABP1, MON2

Column: pcbi.1010761.s009.xlsx-Fib_GEMs-V2048
Genes (16): OTUD7A, UNKL, COG1, INAFM1, MED26, RAB29, U2AF1L4, STARD4, CDK11B, RFLNB, CCDC184, HDAC4, CERT1, WASHC1, NVL, GADD45A

Column: pcbi.1010761.s009.xlsx-Fib_GEMs-V2049
Genes (18): RBM27, SGMS2, URI1, PIK3C2A, EXOC3, TNFSF13B, GSR, SPAST, POLM, TACSTD2, WDR5B, CLN8, SSBP2, CHUK, IKBKB, NKAPD1, LHPP, ADIRF

Column: pcbi.1010761.s009.xlsx-Fib_GEMs-V2050
Genes (16): MAP3K12, GPS2, C2orf68, RALGAPA1, ZBTB35, FBXL4, PPP6R3, DYNC1LI2, ARSB, MX1, DGLUCY, MGA, COL5A2, NLRC5, SELENOM, POFUT4

Column: pcbi.1010761.s009.xlsx-Fib_GEMs-V2051
Genes (18): CEMIP2, TUT7, BCAS3, NPAT, FCHO1, CDKN2AIP, DCLRE1C, PIGB, COG1, ASGR2, SFRP1, RGS2, MANBA, POSTN, KIDINS220, DHX8, RAB27B, CCDC88A

Column: pcbi.1010761.s009.xlsx-Fib_GEMs-V2052
Genes (18): MRNIP, ZNF75A, ZNF524, ATP2B1, ZNF248, U2AF1, GIGYF1, SOCS5, PRR14L, ERCC5, SYNGAP1, XYLT1, XYLT2, MKLN1, QRSL1, TMEM260, KLRD1, GAPT

Column: pcbi.1010761.s009.xlsx-Fib_GEMs-V2053
Genes (17): GMIP, ZNF586, CIC, SOCS2, TVP23C, BORCS5, TMEM191C, TLE4, NAA30, ZBTB33, CRIP2, SUGP2, SOCS7, TMEM245, AMN1, OSBPL10, NUP43

Column: pcbi.1010761.s009.xlsx-Fib_GEMs-V2054
Genes (19): FNIP2, RAB27A, TYK2, KDM1B, HIF1AN, IGSF8, ATG9B, ANTXR2, TAPBPL, INPP5F, ESF1, NT5C3A, XIAP, POFUT2, PIK3C2A, RANBP9, RGS1, DENND4C, SPSB2

Column: pcbi.1010761.s009.xlsx-Fib_GEMs-V2055
Genes (18): CAAP1, KHDC4, NAALADL1, ZNF518B, STAP1, CBFA2T3, FBXW7, SFR1, CHIC1, RNF44, PPP1R10, TRIM21, HPS4, POLG, SMIM5, ZCCHC2, TMSB15B, OPA1

Column: pcbi.1010761.s009.xlsx-Fib_GEMs-V2056
Genes (17): ZNF16, CRACR2A, SRGAP2B, FBXO48, LEMD3, IFIT2, SLC25A37, ZNF770, RFNG, TRAPPC10, ZBTB37, ZNF592, PARP4, ITGA2, SFRP1, C5orf22, SMARCD3

Column: pcbi.1010761.s009.xlsx-Fib_GEMs-V2057
Genes (16): VAV3, BORCS6, ITPRID2, CRTC1, VPS53, GPRC5A, ATXN7L2, SKIC2, TENT2, ADAMTS10, SFRP1, FBXO42, SMG5, EPS8, MAP1B, ZC3H4

Column: pcbi.1010761.s009.xlsx-Fib_GEMs-V2058
Genes (15): CCDC80, PITX1, KLHL36, B3GALT4, SF3B3, PHF6, RINL, ACSM3, KLF12, MNMIP1, TRAF3, PRIMPOL, INTS1, KAT6B, CCNT1

Column: pcbi.1010761.s009.xlsx-Fib_GEMs-V2059
Genes (18): TCAP, SOS2, GAS7, MRPS24, TMEM65, TXNRD1, SIPA1L3, SCLT1, KMT5C, APOBEC3C, RCOR3, SLC38A9, CEMIP2, IKBKE, SMPDL3A, HDDC3, ZG16B, C6orf136

Column: pcbi.1010761.s009.xlsx-Fib_GEMs-V2060
Genes (16): SPTY2D1, AQP3, DENND4A, ZNF500, PHACTR4, GALC, TAF1C, ZNF350, FAM217B, QTMAN, ORMDL3, ZMYM5, IFITM3, CCNL2, U2AF1L4, SUPT6H

Column: pcbi.1010761.s009.xlsx-Fib_GEMs-V2061
Genes (17): CTSS, ZSCAN5A, PNP, ERMAP, TBCD, ZSWIM1, RABGEF1, ZNF654, GDF15, MTMR4, RIC1, ARL14EP, SERTAD2, HYPK, ZNF669, SLC35A3, ABHD2

Column: pcbi.1010761.s009.xlsx-Fib_GEMs-V2062
Genes (17): CAPN15, AARSD1, ZFX, TEP1, USP19, RLN2, TNFRSF1B, ZFAND2A, C2orf68, STRN4, UBR3, SETD4, SGSH, SLC35E2B, CCDC14, TRIB3, MBD3

Column: pcbi.1010761.s009.xlsx-Fib_GEMs-V2063
Genes (19): RFLNB, TNKS, HIF1AN, ZNF527, ABAT, TLK1, SGMS1, RALGAPA1, NAA30, AGO1, FOSB, LPAR6, TAOK2, BOLA2B, BKGD, ZNF395, BORCS6, GXYLT1, GM2A

Column: pcbi.1010761.s009.xlsx-Fib_GEMs-V2064
Genes (16): CRADD, SCLT1, WDSUB1, HELLS, CYP2R1, OAS3, SFT2D2, CALHM6, ITGA1, PELI2, RAMP1, FAM228B, TANGO2, CSF2RA, ZNF281, STRN

Column: pcbi.1010761.s009.xlsx-Fib_GEMs-V2065
Genes (17): VRK3, ACYP2, VAMP1, LHFPL6, DSE, RBM48, LTN1, BTBD7, VPS13C, ITPR1, EHMT1, OSCAR, TTC39B, STAU2, PPP1R15B, C2orf76, PPP2R5E

Column: pcbi.1010761.s009.xlsx-Fib_GEMs-V2066
Genes (16): SNX13, EMILIN2, DCAF1, QPCT, ENGASE, ATXN7, RIT1, LTO1, S100A9, ASCL2, ZNF766, CYB5R5, FAM219B, SC5D, ZFAND4, SETD1B

Column: pcbi.1010761.s009.xlsx-Fib_GEMs-V2067
Genes (16): MKLN1, STAU2, TAB2, MMEL1, DHX38, LRBA, RBM43, KRABD5, STAT5B, FYCO1, SETD1B, TGFBRAP1, KIAA0040, KCNE4, ZNF787, ORC4

Column: pcbi.1010761.s009.xlsx-Fib_GEMs-V2068
Genes (19): PLEKHM1, PRPF3, ZSWIM6, METTL22, HGS, SENP7, KPNA6, UBR1, FBXO34, CCL4L2, FLVCR2, TMEM80, ZMYND8, HTT, ACER3, SRGAP2C, MRC1, SLC7A11, KRI1

Column: pcbi.1010761.s009.xlsx-Fib_GEMs-V2069
Genes (19): GLE1, INPP5K, TULP4, IER5L, CAMK2G, BTBD9, SHLD2, BTAF1, PALM, DOP1A, EME2, RIC8B, ARHGAP1, CD7, IRF9, SIDT2, PAFAH2, DGCR2, H2BC21

Column: pcbi.1010761.s009.xlsx-Fib_GEMs-V2070
Genes (14): COG5, FBXW8, ACAT1, ADA, AGO4, CHD8, SERPINB2, KLHL24, ADAT2, CATSPERG, RPAP2, RBM10, CIC, RRM2B

Column: pcbi.1010761.s009.xlsx-Fib_GEMs-V2071
Genes (19): IRGQ, TMEM135, ATP2B4, KRT6A, MYO6, PLEKHO2, FGFBP2, SIN3A, CBLL1, PNMA5, TSHZ2, ZBTB43, TTC33, NKAPD1, LAMC1, POLK, STRADB, CSRP2, SORBS2

Column: pcbi.1010761.s009.xlsx-Fib_GEMs-V2072
Genes (17): C1orf21, KLF4, JAZF1, CPT1A, RIC1, NRROS, TIGIT, FSAF1, IRAK4, GSAP, VPS13A, TNRC18, SLC35A1, C12orf60, STIM1, PPP1R21, LRRN3

Column: pcbi.1010761.s009.xlsx-Fib_GEMs-V2073
Genes (18): PTGDR, ABCB7, TCHP, FIZ1, B3GALT4, TBC1D10B, MED13, VRK3, OTUD1, NAF1, DCLRE1C, PRKACA, ARPIN, TBC1D31, AP3M2, TBC1D19, SLC35A3, MMRN2

Column: pcbi.1010761.s009.xlsx-Fib_GEMs-V2074
Genes (18): STX11, USP7, CUL4A, CABIN1, GATAD2B, LFNG, TNFSF12, PHF2, POLR3A, CRTC2, FCF1, MAP3K3, FHL3, DENND4B, PPIL2, ZNF682, RAB3GAP2, XRN1

Column: pcbi.1010761.s009.xlsx-Fib_GEMs-V2075
Genes (17): MKNK2, ACER3, ZNF84, PRKAA1, EGR2, DOK3, RNF4, TK2, RUNX1, FBXW11, LIG4, MALT1, RBSN, SLC25A35, RIN3, USP21, HTRA1

Column: pcbi.1010761.s009.xlsx-Fib_GEMs-V2076
Genes (17): PIDD1, H2BC21, JDP2, SP2, MICB, SYNM, CAAP1, TECPR1, APOOL, TMEM106A, ARFGEF1, TMEM245, ZNF181, IPO8, SLC2A6, SESN1, PDE7B

Column: pcbi.1010761.s009.xlsx-Fib_GEMs-V2077
Genes (18): TMEM245, PRR7, CLSTN3, MAML2, U2AF1L4, TRAF5, NAA25, UBR4, AP4B1, ATE1, RANBP6, ANXA1, SLC25A36, PHAF1, SPNS3, TSHZ2, PROSER3, RIN2

Column: pcbi.1010761.s009.xlsx-Fib_GEMs-V2078
Genes (19): CFB, DCLRE1C, LIN37, R3HDM1, ZNF703, MAPRE2, GOLGA4, POLL, AEBP1, PBX2, MYO6, TRAF5, ZNF689, CCDC159, FAM193A, SAMTOR, MT1G, PLEKHG2, DENND4A

Column: pcbi.1010761.s009.xlsx-Fib_GEMs-V2079
Genes (16): ARAP1, TADA2B, MKI67, RSAD1, ZIK1, KANSL3, ZDHHC7, POFUT4, ZNF324, NKAPD1, EXD3, RPS6KC1, ACAP3, PLK1, TTLL3, ZNF236

Column: pcbi.1010761.s009.xlsx-Fib_GEMs-V2080
Genes (18): FN1, ADNP2, VPS52, KAT6B, SKI, TBC1D24, CNOT9, ZNF33A, LUM, FCF1, EPS15L1, C2, GK5, FBXO46, ALPK1, CMTR1, WRN, TGFBRAP1

Column: pcbi.1010761.s009.xlsx-Fib_GEMs-V2081
Genes (18): ZNF317, CCL8, MTFP1, TRMT13, CD24, SH3YL1, RPA1, ZNF414, ZSWIM8, SNRK, STRN, SEC24B, ANKRD44, AQP9, SYT11, MAP4K5, IKZF2, CAPN7

Column: pcbi.1010761.s009.xlsx-Fib_GEMs-V2082
Genes (14): USPL1, XRRA1, TAF3, RASSF3, CYTH3, SPRR2G, APPL1, PRKAR2B, PIK3C3, SYT5, MTMR4, TTC33, TRIM5, FUT4

Column: pcbi.1010761.s009.xlsx-Fib_GEMs-V2083
Genes (18): SMIM8, RIN3, JAZF1, RAB3GAP2, HARBI1, SHC1, S100A11, B3GAT2, SCN1B, SLC6A16, RASSF2, MAPRE2, GALNT7, ATXN1L, CIC, MTMR12, GTPBP10, DENND3

Column: pcbi.1010761.s009.xlsx-Fib_GEMs-V2084
Genes (19): GAS7, AKAP10, FBXW7, XRCC4, SSBP3, OTULINL, SHLD2, CDH23, TSC1, ADRB2, TAF1A, ZNF557, STEAP1, SLC60A2, FABP3, LYSMD3, ITGA10, KIAA1143, PHTF1
